Paper: PMC9063924
Gene lists read by software from the paper's tables and supplementary files (Rummagene). Names were converted to human gene symbols, whatever the organism studied; row order is not kept.

Column: v1.xml-Table_1-Fusion_oncogene
Genes (7): NTRK1, BRAF, ROS1, NRG1, ALK, RET, FGFR2

Column: v1.xml-Table_1-Fusion_partner
Genes (9): ARMC10, TPR, LMNA, KIF13B, NCOA4, EML4, CAD, TACC2, GOPC
